Source: Rummagene, which extracts columns of genes from supplementary tables. Genes are given as human symbols even where the study used another organism, and not in the table's order.

Genes (417): ADCY3 ADCY6 AHI1 AK7 AKAP9 ALMS1 ANKRD26 ANKS3 ANKS6 ANO2 ARF4 ARL13B ARL2 ARL2BP ARL3 ARL6 ASAP1 ATXN10 AURKA B9D1 B9D2 BBIP1 BBS1 BBS10 BBS12 BBS2 BBS4 BBS5 BBS7 BBS9 C2CD3 CATIP CBY1 CC2D2A CCDC112 CCDC13 CCDC14 CCDC18 CCDC22 CCDC28B CCDC39 CCDC40 CCDC63 CCDC66 CCDC88A CCNO CCNQ CCP110 CDK5RAP2 CDKL5 CENPF CEP104 CEP120 CEP128 CEP131 CEP135 CEP152 CEP162 CEP164 CEP170 CEP19 CEP192 CEP20 CEP250 CEP290 CEP350 CEP41 CEP43 CEP63 CEP72 CEP76 CEP78 CEP83 CEP89 CEP97 CETN1 CETN2 CETN3 CFAP100 CFAP126 CFAP161 CFAP20 CFAP36 CFAP52 CFAP53 CFAP54 CFAP57 CFAP58 CFAP61 CILK1 CIMAP3 CNGA1 CNGA2 CNGA4 CNGB1 CNTRL CNTROB CPAP CPLANE2 CRB3 CROCC CRX CSNK1D CSPP1 CTTN DCDC2 DCTN1 DDX59 DISC1 DNAAF1 DNAAF11 DNAAF19 DNAAF2 DNAAF3 DNAAF4 DNAAF5 DNAAF6 DNAH1 DNAH10 DNAH11 DNAH2 DNAH5 DNAH6 DNAH9 DNAI1 DNAI2 DNAI4 DNAJB13 DNAL1 DNAL4 DNALI1 DPCD DRC1 DRC2 DRC3 DRC4 DRC9 DVL1 DYNC2H1 DYNC2I1 DYNC2I2 DYNC2LI1 DYNLT1 DYNLT2B DZIP1 EFCAB7 EFHC1 EFHC2 EVC EVC2 EXOC4 FAM161A FBF1 FIGNL1 FLCN FOXJ1 FUZ GALNT11 GDI2 GLI1 GLI2 GLI3 GLIS2 GNAI2 GNAI3 GNAS GPBAR1 GPR161 GSK3A HNF1B HTR6 HTT HYDIN HYLS1 IFT122 IFT140 IFT172 IFT20 IFT22 IFT25 IFT27 IFT38 IFT43 IFT46 IFT52 IFT54 IFT56 IFT57 IFT70A IFT74 IFT80 IFT81 IFT88 INPP5B INPP5E INTU INVS IQCB1 IQCE IQUB JADE1 KATNIP KIAA0586 KIAA0753 KIAA1217 KIF17 KIF19 KIF24 KIF27 KIF2A KIF3A KIF3B KIF3C KIF7 KIFAP3 KIZ LCA5 LRRC49 LUZP1 LZTFL1 MAK MAL MAPRE1 MARK4 MCHR1 MCIDAS MCRS1 MKKS MKS1 MLF1 MNS1 MOK MORN3 MST1 MXI1 MYB NEK1 NEK2 NEK4 NEK8 NEK9 NIN NINL NME5 NME7 NME8 NOTO NPHP1 NPHP3 NPHP4 NUBP1 NUBP2 OCRL ODAD1 ODAD2 ODAD3 ODAD4 ODF2 OFD1 ORC1 OSR1 PACRG PAFAH1B1 PARD3 PCM1 PCNT PDE6D PEBP1 PIBF1 PIK3R4 PKD1 PKD1L1 PKD2 PKD2L1 PKHD1 PLK1 PLK4 POC1A POC1B POC5 POMGNT1 PPP2CA PPP2R1A PRKACA PRKACB PRKAR1A PRKAR2A PRKAR2B PROSER3 PTCH1 PTK7 PTPDC1 RAB11A RAB11B RAB11FIP3 RAB17 RAB23 RAB28 RAB29 RAB3IP RAB8A RFX2 RFX3 RILPL1 RILPL2 ROPN1 ROPN1L RP1 RP1L1 RP2 RPGR RPGRIP1 RPGRIP1L RSPH1 RSPH14 RSPH3 RSPH4A RSPH9 RTTN SASS6 SAV1 SAXO1 SAXO4 SAXO6 SCLT1 SDCCAG8 SEPTIN7 SLC47A2 SLC4A1 SMO SNAP25 SNX10 SPA17 SPAG1 SPAG16 SPAG17 SPAG6 SPATA7 SPEF1 SPEF2 SPICE1 SSNA1 SSTR3 SSX2IP STIL STK3 STK36 STK38L STK39 STOML3 STX3 SUFU SYNE2 TAPT1 TBC1D31 TBC1D32 TBC1D7 TBX3 TCTN1 TCTN2 TCTN3 TEKT1 TEKT2 TEKT3 TEKT4 TEKT5 TEX9 TMEM107 TMEM138 TMEM17 TMEM216 TMEM231 TMEM237 TMEM67 TMEM80 TOPORS TPRA1 TRIM32 TRIP11 TTBK2 TTC17 TTC21A TTC21B TTC29 TTC8 TTLL3 TTLL5 TTLL6 TTLL9 TUB TUBA1A TUBA1C TUBA4A TUBB TUBB2A TUBB2B TUBB3 TUBE1 TUBGCP6 TULP1 TULP3 ULK4 UNC119 USP33 USP9X VHL WDPCP WDR19 WDR35 WDR62 WNK1 WNK4 WRAP73 XPNPEP3 ZIC2 ZMYND10 ZNF423
Column: mmc3.xlsx-Cilia_genes-Gene_name
Caption: the cell surface to the nucleus (see Figure 2A for a comprehensive summary and **Table S2**)  Table S2. Three Benchmark Lists of Hedgehog, Cilia, and Ciliopathy Genes Used for the Analysis Presented in Figure 2, Related to Figure 2The Hh gene list is a manually curated list that includes all genes linked to an Hh-related signaling defect or phenotype in the PubMed database (without any attempt to evaluate the quality of the evidence). The lists of cilia and ciliopathy genes were taken directly from a recently published (Reiter and Leroux, 2017) update of the Syscilia compendium (van Dam et al., 2013). For each gene, whether or not it was targeted in the Brie library is noted in a separate column

Genes (422): ADCY3 ADCY6 AHI1 AK7 AKAP9 ALMS1 ANKRD26 ANKS3 ANKS6 ANO2 ARF4 ARL13B ARL2 ARL2BP ARL3 ARL6 ASAP1 ATXN10 AURKA B9D1 B9D2 BBIP1 BBS1 BBS10 BBS12 BBS2 BBS4 BBS5 BBS7 BBS9 C2CD3 CABCOCO1 CATIP CBY1 CC2D2A CCDC112 CCDC13 CCDC14 CCDC18 CCDC22 CCDC28B CCDC40 CCDC63 CCDC66 CCDC88A CCNO CCNQ CCP110 CDK5RAP2 CDKL5 CENPF CEP104 CEP120 CEP128 CEP131 CEP135 CEP152 CEP162 CEP164 CEP170 CEP19 CEP192 CEP20 CEP250 CEP290 CEP350 CEP41 CEP43 CEP63 CEP72 CEP76 CEP78 CEP83 CEP89 CEP97 CETN1 CETN2 CETN3 CFAP100 CFAP126 CFAP161 CFAP20 CFAP298-TCP10L CFAP36 CFAP410 CFAP418 CFAP52 CFAP53 CFAP54 CFAP57 CFAP58 CFAP61 CILK1 CIMAP3 CNGA1 CNGA2 CNGA4 CNGB1 CNTRL CNTROB CPAP CPLANE1 CPLANE2 CRB3 CROCC CRX CSNK1D CSPP1 CSTPP1 CTTN DCDC2 DCTN1 DDX59 DISC1 DNAAF1 DNAAF11 DNAAF19 DNAAF2 DNAAF3 DNAAF4 DNAAF5 DNAH1 DNAH10 DNAH11 DNAH2 DNAH5 DNAH6 DNAH9 DNAI1 DNAI2 DNAI4 DNAJB13 DNAL1 DNAL4 DNALI1 DPCD DRC1 DRC2 DRC3 DRC4 DRC9 DVL1 DYNC2H1 DYNC2I1 DYNC2I2 DYNC2LI1 DYNLT1 DYNLT2B DZIP1 EFCAB7 EFHC1 EFHC2 EVC EVC2 EXOC4 FAM161A FBF1 FIGNL1 FLCN FOXJ1 FUZ GALNT11 GDI2 GLI1 GLI2 GLI3 GLIS2 GNAI2 GNAI3 GNAS GPBAR1 GPR161 GSK3A HNF1B HTR6 HTT HYDIN HYLS1 IFT122 IFT140 IFT172 IFT20 IFT22 IFT25 IFT27 IFT38 IFT43 IFT46 IFT52 IFT54 IFT56 IFT57 IFT70A IFT70B IFT74 IFT80 IFT81 IFT88 INPP5B INPP5E INTU INVS IQCB1 IQCE IQUB JADE1 KATNIP KIAA0586 KIAA0753 KIAA1217 KIF17 KIF19 KIF24 KIF27 KIF2A KIF3A KIF3B KIF3C KIF7 KIFAP3 KIZ LCA5 LRRC49 LUZP1 LZTFL1 MAK MAL MAPRE1 MARK4 MCHR1 MCIDAS MCRS1 MKKS MKS1 MLF1 MNS1 MOK MORN3 MST1 MXI1 MYB NEK1 NEK2 NEK4 NEK8 NEK9 NIN NINL NME5 NME7 NME8 NOTO NPHP1 NPHP3 NPHP4 NUBP1 NUBP2 OCRL ODAD1 ODAD2 ODAD3 ODAD4 ODF2 OFD1 ORC1 OSR1 PACRG PAFAH1B1 PARD3 PCARE PCM1 PCNT PDE6D PEBP1 PIBF1 PKD1 PKD1L1 PKD2 PKD2L1 PKHD1 PLK1 PLK4 POC1A POC1B POC5 POMGNT1 PPP2CA PPP2R1A PRKACA PRKACB PRKAR1A PRKAR2A PRKAR2B PROSER3 PTCH1 PTK7 PTPDC1 RAB11A RAB11B RAB11FIP3 RAB17 RAB23 RAB28 RAB29 RAB3IP RAB8A RFX2 RFX3 RILPL1 RILPL2 ROPN1 ROPN1L RP1 RP1L1 RP2 RPGR RPGRIP1 RPGRIP1L RSPH1 RSPH14 RSPH3 RSPH4A RSPH9 RTTN SASS6 SAV1 SAXO1 SAXO4 SAXO6 SCLT1 SDCCAG8 SEPTIN2 SEPTIN7 SLC47A2 SLC4A1 SMO SNAP25 SNX10 SPA17 SPAG1 SPAG16 SPAG17 SPAG6 SPATA7 SPEF1 SPEF2 SPICE1 SSNA1 SSTR3 SSX2IP STIL STK3 STK36 STK38L STK39 STOML3 STX3 SUFU SYNE2 TAPT1 TBC1D31 TBC1D32 TBX3 TCTN1 TCTN2 TCTN3 TEKT1 TEKT2 TEKT3 TEKT4 TEKT5 TEX9 TMEM107 TMEM138 TMEM17 TMEM216 TMEM231 TMEM237 TMEM67 TMEM80 TOPORS TPRA1 TRIM32 TRIP11 TTBK2 TTC17 TTC21A TTC21B TTC29 TTC8 TTLL3 TTLL5 TTLL6 TTLL9 TUB TUBA1A TUBA1C TUBA4A TUBB TUBB2A TUBB2B TUBB3 TUBE1 TUBGCP6 TULP1 TULP3 ULK4 UNC119 USP33 USP9X VHL WDPCP WDR19 WDR35 WDR62 WNK1 WNK4 WRAP73 XPNPEP3 ZIC2 ZMYND10 ZNF423
Column: mmc3.xlsx-Cilia_genes-Human_ENSEMBL_ID

Genes (181): ADCY6 AHI1 AK7 ALMS1 ANKS3 ANKS6 ARL13B ARL2BP ARL3 ARL6 ATXN10 B9D1 B9D2 BBIP1 BBS1 BBS10 BBS12 BBS2 BBS4 BBS5 BBS7 BBS9 C2CD3 CC2D2A CCDC28B CCDC39 CCDC40 CCNO CCNQ CENPF CEP104 CEP120 CEP164 CEP19 CEP290 CEP41 CEP78 CEP83 CFAP52 CFAP53 CILK1 CNGA1 CNGA2 CNGB1 CRX CSPP1 DCDC2 DDX59 DNAAF1 DNAAF11 DNAAF19 DNAAF2 DNAAF3 DNAAF4 DNAAF5 DNAAF6 DNAH1 DNAH11 DNAH5 DNAH6 DNAI1 DNAI2 DNAJB13 DNAL1 DRC1 DRC2 DRC4 DYNC2H1 DYNC2I1 DYNC2I2 DYNC2LI1 DYNLT2B EFHC1 EVC EVC2 FAM161A FLCN GALNT11 GLI2 GLI3 GLIS2 GPR161 HYDIN HYLS1 IFT122 IFT140 IFT172 IFT27 IFT38 IFT43 IFT52 IFT54 IFT57 IFT80 IFT81 INPP5E INTU INVS IQCB1 KATNIP KIAA0586 KIAA0753 KIF7 KIZ LCA5 LZTFL1 MAK MCIDAS MKKS MKS1 NEK1 NEK2 NEK8 NEK9 NME7 NME8 NPHP1 NPHP3 NPHP4 ODAD1 ODAD2 ODAD3 ODAD4 OFD1 PDE6D PIBF1 PIK3R4 PKD1 PKD1L1 PKD2 PKHD1 POC1B POMGNT1 PTCH1 RAB23 RAB28 RP1 RP1L1 RP2 RPGR RPGRIP1 RPGRIP1L RSPH1 RSPH3 RSPH4A RSPH9 SCLT1 SDCCAG8 SMO SPAG1 SPATA7 SUFU TAPT1 TBC1D32 TCTN1 TCTN2 TCTN3 TMEM107 TMEM138 TMEM17 TMEM216 TMEM231 TMEM237 TMEM67 TOPORS TRIM32 TTBK2 TTC21B TTC8 TTLL5 TUB TULP1 UNC119 USP9X WDPCP WDR19 WDR35 XPNPEP3 ZIC2 ZMYND10 ZNF423
Column: mmc3.xlsx-Ciliopathy_genes-Gene_name

Genes (183): ADCY6 AHI1 AK7 ALMS1 ANKS3 ANKS6 ARL13B ARL2BP ARL3 ARL6 ATXN10 B9D1 B9D2 BBIP1 BBS1 BBS10 BBS12 BBS2 BBS4 BBS5 BBS7 BBS9 C2CD3 CC2D2A CCDC28B CCDC40 CCNO CCNQ CENPF CEP104 CEP120 CEP164 CEP19 CEP290 CEP41 CEP78 CEP83 CFAP298-TCP10L CFAP410 CFAP418 CFAP52 CFAP53 CILK1 CNGA1 CNGA2 CNGB1 CPLANE1 CRX CSPP1 DCDC2 DDX59 DNAAF1 DNAAF11 DNAAF19 DNAAF2 DNAAF3 DNAAF4 DNAAF5 DNAH1 DNAH11 DNAH5 DNAH6 DNAI1 DNAI2 DNAJB13 DNAL1 DRC1 DRC2 DRC4 DYNC2H1 DYNC2I1 DYNC2I2 DYNC2LI1 DYNLT2B EFHC1 EVC EVC2 FAM161A FLCN GALNT11 GLI2 GLI3 GLIS2 GPR161 HYDIN HYLS1 IFT122 IFT140 IFT172 IFT27 IFT38 IFT43 IFT52 IFT54 IFT57 IFT80 IFT81 INPP5E INTU INVS IQCB1 KATNIP KIAA0586 KIAA0753 KIF7 KIZ LCA5 LZTFL1 MAK MCIDAS MKKS MKS1 NEK1 NEK2 NEK8 NEK9 NME7 NME8 NPHP1 NPHP3 NPHP4 ODAD1 ODAD2 ODAD3 ODAD4 OFD1 PCARE PDE6D PIBF1 PKD1 PKD1L1 PKD2 PKHD1 POC1B POMGNT1 PTCH1 RAB23 RAB28 RP1 RP1L1 RP2 RPGR RPGRIP1 RPGRIP1L RSPH1 RSPH3 RSPH4A RSPH9 SCLT1 SDCCAG8 SMO SPAG1 SPATA7 SUFU TAPT1 TBC1D32 TCTN1 TCTN2 TCTN3 TMEM107 TMEM138 TMEM17 TMEM216 TMEM231 TMEM237 TMEM67 TOPORS TRIM32 TTBK2 TTC21B TTC8 TTLL5 TUB TULP1 UNC119 USP9X WDPCP WDR19 WDR35 XPNPEP3 ZIC2 ZMYND10 ZNF423
Column: mmc3.xlsx-Ciliopathy_genes-Human_ENSEMBL_ID

Paper: PMC5792066
